Paper: PMC11246143
Gene lists read by software from the paper's tables and supplementary files (Rummagene). Names were converted to human gene symbols, whatever the organism studied; row order is not kept.

Column: NRR-20-277.nxml-Additional_Table_1-Protein_name
Genes (9): NGF HGF FGF2 EGF IGF1 CNTF ANGPT1 GDNF ANG
